Gene lists read by software from the paper's tables and supplementary files (Rummagene). Names were converted to human gene symbols, whatever the organism studied; row order is not kept.

Genes (227): A2M, ABLIM1, ACADSB, ADGRG1, ADNP, ALDH2, ANXA1, ANXA5, ANXA8, AP3S1, APOD, AQP3, ARF4, ARPC1B, ARPC5, ATF4, ATP2A2, ATP6V0C, BAP1, BEX3, BRI3, BTG1, C1R, C5, CAPN1, CAPN2, CAPZB, CASR, CCN1, CD44, CD59, CD9, CD99, CDH13, CDH3, CDSN, CEACAM5, CIITA, CITED2, CLIC4, COL14A1, COL1A2, COL3A1, COL4A2, COL5A2, COL6A1, COL6A2, COL6A3, COMT, COPB2, CPZ, CSNK2B, CST6, CSTA, CSTB, CXADR, DDX1, DDX17, DPT, DSP, DUSP1, DYNLT1, ECM1, EGFR, EGR1, EIF3C, EIF3L, EIF4G2, ELK4, EMP2, EPAS1, FABP5, FBLN1, FBLN2, FBN1, FDFT1, FGFBP1, FKBP8, FLNA, FXYD3, GABARAP, GJA1, GJA4, GOLGA3, GRB14, GTF3A, H2AC6, HDGF, HIF1A, HIPK3, HLA-DRA, HLA-F, HNRNPA2B1, HNRNPH1, HSPA8, IFI16, IFITM2, IFNGR2, IGF2, IGFBP3, IGFBP7, IL1R1, IL1RN, ISCU, ISLR, ITGA6, ITGB5, ITM2C, JAG1, JUNB, JUP, KDELR1, KDELR2, KLHL41, KLK11, KRT1, KRT10, KRT13, KRT19, KRT5, KRT8, LGALS1, LIMK1, LY6D, LY6G5C, LYPD3, MALL, MANF, MCAM, MGP, MGST3, MMP2, MORF4L1, MSL3, MT1E, MT1G, MT1H, MYL1, NBL1, NPM1, NR3C1, NREP, OAT, OSTC, P4HA1, PAM, PARK7, PCOLCE, PEPD, PFDN5, PGRMC2, PIK3C2A, PLP2, PNMA2, PPIB, PPIC, PPL, PRDX4, PRKAR1A, PRKAR2A, PSMB3, PTK7, PTN, PTP4A2, PTPN21, PTPRF, PTPRN, RAB31, RABIF, RBBP5, RCN1, RPL22, RPL26, RPN1, RPN2, RPS13, RPS15, RPS16, S100A2, SATB1, SCN8A, SCP2, SEC13, SEC23IP, SEC61G, SEM1, SEPTIN7, SERPING1, SERPINH1, SF3B1, SKP2, SLC25A5, SLPI, SPARC, SPINK5, SPINT2, SPON2, SRP9, SSR1, SSR4, ST3GAL1, STEAP2, SYT1, TACSTD2, TBCB, TFAP2A, TFAP2C, TGFBR2, TGFBR3, THBS2, TMSB4X, TNC, TNFRSF1A, TPM2, TSC2, TSNAX, TTC3, TUBA1A, TYRP1, UBE2A, UBE2H, UPF1, VCAM1, VCL, VIM, YBX3, YWHAZ
Column: 1471-2105-9-308-S2.txt--Symbol
Caption: GenCLiP was used to analyze a list of **2**  Additional file 2The 247 analyzed gene list. The data contains an index of the gene abbreviations and full names of the 247 analyzed genes  Click here for file

Paper: PMC2483997
